Paper: PMC13655737
Gene lists read by software from the paper's tables and supplementary files (Rummagene). Names were converted to human gene symbols, whatever the organism studied; row order is not kept.

Column: v1.xml-Table_4-Locus
Genes (6): HLA-DQA1 HLA-DRB1 HLA-A HLA-B HLA-C HLA-DQB1
